Gene lists read by software from the paper's tables and supplementary files (Rummagene). Names were converted to human gene symbols, whatever the organism studied; row order is not kept.

Genes (17): CD68 COL3A1 MYH11 TBP ACTA2 ELN IL6 CNN1 HPRT1 CCL2 IFNG MMP2 TAGLN GPX4 SLC7A11 MMP9 MPO
Column: mmc1.pdf-1-Gene_ID

Paper: PMC10978405
